Paper: PMC12546825
Source: Rummagene, which extracts columns of genes from supplementary tables. Genes are given as human symbols even where the study used another organism, and not in the table's order.

Column: 41467_2025_62166_MOESM1_ESM.pdf-1-Feature; 41467_2025_62166_MOESM1_ESM.pdf-2-Unnamed_0
Genes (8): F3, F10, ATP5PF, F7, F9, F5, F2, F8

Column: 41467_2025_62166_MOESM2_ESM.pdf-2-F2
Genes (7): F9, F5, F10, F3, F7, F8, ATP5PF
